Source: Rummagene, which extracts columns of genes from supplementary tables. Genes are given as human symbols even where the study used another organism, and not in the table's order.

Genes (201): AFDN, AJUBA, AMOT, AMOTL1, AMOTL2, ARID1A, ARID1B, ARID5B, ARNT, ATRX, AURKA, AXIN1, BIRC6, BMP2K, BRD4, BRD9, BTAF1, BTF3, BUB3, CARM1, CBLL1, CBX1, CBX3, CCNK, CCNL1, CCNT2, CCT2, CDK12, CDKN2AIP, CHD1, CHD2, CHD4, CHD7, CHD8, CHEK1, CHMP4B, CIT, CNOT9, CTNNA1, CTNNA2, CTNNB1, CTNNBL1, CTNND1, DCAF1, DOCK6, DOCK7, DVL2, DYRK1A, EP300, ESRRB, ETV3, ETV6, FAF2, FOXJ3, GADD45GIP1, GATAD2B, GLI2, GLI3, GNAI2, GNB1, GPATCH8, GRB2, GRB7, HAT1, HTRA2, HUWE1, ID1, IQGAP1, ITCH, JAK1, JARID2, JMJD1C, JMJD6, JUP, KAT7, KDM1A, KDM2B, KDM3A, KDM6B, KMT2C, LAMTOR1, LATS1, LDB1, LDHA, LDHB, LIMA1, LIMK2, LLGL2, MAD2L1, MAFA, MAGED1, MAGI1, MAZ, MBD3, MCM10, MCM2, MCM3, MCM3AP, MCM4, MCM5, MCM6, MCM7, MLLT6, MSTO1, MTA3, ORC1, ORC4, OTUB1, OTUD4, PATL1, PDCD6, PDCD6IP, PDK1, PDLIM5, PDLIM7, PDZD11, PGAM5, PLEKHA5, PLEKHA7, PLEKHG5, PLK1, POU3F1, PTK2, PXN, RAB5C, RAB7A, RACK1, RAD23B, RAD50, RAD51, RAD54L2, RAF1, RAN, RANBP1, RCC1, RCC2, RECQL5, REST, RFX7, RICTOR, RIF1, RIOK2, RIOK3, RIPK1, RMND5A, RNF111, RPTOR, RUNX1, SAFB, SAFB2, SALL1, SALL4, SETD1A, SETD2, SHC1, SKP1, SMAD2, SMAD4, SMURF1, STAT1, STAT3, TAB1, TAB2, TAB3, TAF15, TAF2, TAF5, TAF5L, TBK1, TBL1XR1, TBX3, TCF20, TCF4, TEAD1, TEAD2, TEAD4, TJP1, TJP2, TOPBP1, TP53BP2, TP73, VIM, VPS26B, VPS28, VPS29, VPS33B, VPS35, WAPL, WBP11, WBP4, WDTC1, XTBD1, YBX1, YEATS4, YWHAB, YWHAE, YWHAG, YWHAH, YWHAQ, YWHAZ, YY1
Column: 41467_2017_2786_MOESM6_ESM.xlsx-Yap_proteomics_ESC-Unnamed_6
Caption: complex formation/activity, which both have a pivotal role in maintaining stem cell self-renewal2, 5, 1**3**  Supplementary Data 3

Paper: PMC5789973
